Gene lists read by software from the paper's tables and supplementary files (Rummagene). Names were converted to human gene symbols, whatever the organism studied; row order is not kept.

Genes (6): GAPDH, MUC1, MUC12, MUC13, MUC3A, MUC4
Column: 12672_2023_713_MOESM1_ESM.docx-0-TableS1_Primers_for_qRT-PCR_amplification
Caption: Additional file 1: Figure S1 MUC13 is one hub gene of esophageal cancer.The differentially expressed genesin the cancer tissue and the adjacent non-tumor tissue group were analyzed by the Oncomine database.The differential expression of MUC13 between tumor tissues and normal tissues was determined by Oncomine database.The survival prognostic significance of MUC13 was determined by the Kaplan-Meier plotter.PPI protein interaction network analysis.Functional enrichment analysis. Figure 2 MUC13 overexpression promoted esophageal cancer cells proliferation and suppressed esophageal cancer cells apoptosis. The overexpression efficiency of MUC13 by infection of MUC13 overexpression plasmid and plasmid vector in TE-1 cells were verified by qRT-PCR. Data were expressed as the mean ± s.d., ***P < 0.001. The overexpression efficiency of MUC13 by infection of MUC13 overexpression plasmid and plasmid vector in TE-1 cells were verified by Western blot. Data were expressed as the mean ± s.d., **P < 0.01. Proliferation of TE-1cells was significantly promoted in the overexpression of MUC13. Data were expressed as the mean ± s.d.. The ability of forming colonies of MUC13 overexpression cells was significantly promoted compared with control cells in TE-1cell lines. Data were expressed as the mean ± s.d., **P < 0.01. The percentage of TE-1cells was significantly reduced in G1 phase in the overexpression of MUC13. Data were expressed as the mean ± s.d., **P < 0.01. The proportion of apoptotic cells was significantly reduced in MUC13 overexpression group compared with control cells in TE-1cell lines assessed by flow cytometry. Data were expressed as the mean ± s.d., ***P < 0.001. TableS1. Primers for qRT-PCR amplification.target sequences for MUC13 gene.DOCX 852 KB)

Paper: PMC10317945
